Paper: PMC6982550
Gene lists read by software from the paper's tables and supplementary files (Rummagene). Names were converted to human gene symbols, whatever the organism studied; row order is not kept.

Column: v1.xml-Table_1-Gene_Symbol
Genes (23): ANGPT2, BMP4, CDH13, EFNA1, EFNB2, EPHA2, FGFR1, FLNA, FLT4, NOS3, NOTCH1, NOTCH3, NOTCH4, NRP2, PDGFB, PLXND1, PTPRM, PXN, RAPGEF3, RASIP1, SPARC, TIE1, VEGFB

Column: v1.xml-Table_2-Gene_Symbol
Genes (16): ACTA2, BMP4, CORO1C, DAB2IP, EFNA1, ERG, FGFR1, FLNA, LAMA5, NOTCH1, NRP2, PHLDB1, SEMA3F, SEMA5B, SEMA7A, TBX2

Column: v1.xml-Table_3-Gene_Symbol
Genes (11): ADAMTS9, ELN, FLOT1, LAMB2, MYH11, NOTCH1, PHLDB1, PXDN, SERPINH1, THBS2, VTN
